Gene lists read by software from the paper's tables and supplementary files (Rummagene). Names were converted to human gene symbols, whatever the organism studied; row order is not kept.

Genes (12): CCR5, SYK, CSF1R, CDC42, VAV3, SRC, CREB1, RAC1, TYROBP, PTPN6, RHOA, ACTR2
Column: 41413_2020_Article_134.nxml--Common_pathway
Caption: affecting multiple traits. In the case of NHD, rare loss-of-function variants in TREM2 or DAP**1**  Risk alleles in three signaling pathways and PTK2B associated with bone and brain phenotypes from GWAS catalogGWAS:ADTREM2NoYesCSF1CCR5PTK2B

Genes (5): PTK2B, CCR5, CSF1, TREM2, YES1
Column: 41413_2020_Article_134.nxml--Symbol

Paper: PMC7875961
